Gene lists read by software from the paper's tables and supplementary files (Rummagene). Names were converted to human gene symbols, whatever the organism studied; row order is not kept.

Genes (11): ADAMTS18, ARHGAP31, CDC42BPA, CHKB, CRTAC1, CSMD1, HCN1, LHFPL2, NCOA2, PBX1, PPM1K
Column: CPT-108-1067-s012.xlsx-S6-Unnamed_10
Caption: CTRAC1 (P value = 2.59e−10 and 7.91e−09, respectively). These results are reported in Table **S8**  Click here for additional data file

Genes (11): ADGRB3, CRTAC1, HCN1, PARP11, PDE4B, SLC2A5, SLC3A2, SLIT2, STEAP1B, TAAR1, TAAR2
Column: CPT-108-1067-s012.xlsx-S6-Unnamed_16
Caption: CTRAC1 (P value = 2.59e−10 and 7.91e−09, respectively). These results are reported in Table **S8**  Click here for additional data file

Paper: PMC7689744
